Gene lists read by software from the paper's tables and supplementary files (Rummagene). Names were converted to human gene symbols, whatever the organism studied; row order is not kept.

Genes (2077): A4GALT AACS AADAT AARS2 ABCA1 ABCB6 ABCB9 ABCC10 ABCG1 ABCG2 ABHD11 ABHD14A-ACY1 ABLIM1 ABRAXAS1 ABTB1 ABTB2 ACAA2 ACADS ACADVL ACAP1 ACCS ACOT13 ACOT2 ACOT7 ACOX1 ACP2 ACSL3 ACSL5 ACSS2 ACTG1 ACTL8 ACY1 ADAM15 ADAM19 ADAMTS17 ADAMTSL4 ADAP2 ADARB2 ADCK5 ADCY1 ADCY6 ADGRA3 ADGRB3 ADGRE5 ADGRG1 ADGRG6 ADGRL1 ADGRV1 ADI1 ADM ADSS1 AFAP1L2 AFDN AGA AGAP1 AGBL2 AGBL3 AGFG2 AGK AGO2 AGPAT2 AGRN AHNAK AHNAK2 AHR AIF1L AIFM1 AIFM2 AIG1 AIM2 AJAP1 AK1 AK4 AK7 AKAP12 AKAP6 ALAD ALAS1 ALCAM ALDH4A1 ALDH6A1 ALDH7A1 ALDH8A1 ALDOC ALKBH2 ALOX5 ALOX5AP AMACR AMOT AMOTL1 AMPD1 AMZ1 ANK2 ANKFN1 ANKRD16 ANKRD18A ANKRD18B ANKRD27 ANKRD30A ANKRD30BL ANTXR2 ANXA1 ANXA11 AP1G2 APBA2 APBB1IP APLP1 APOA2 APOBEC3B APOBEC3F APOBEC3G APOL1 APOL2 APOL6 AQP3 ARG2 ARHGAP1 ARHGAP15 ARHGAP27 ARHGAP28 ARHGAP30 ARHGAP42 ARHGAP6 ARHGAP9 ARHGEF17 ARHGEF26 ARHGEF39 ARHGEF40 ARHGEF6 ARID5B ARK2C ARL2BP ARL4C ARPIN-AP3S2 ARRB1 ARRB2 ARRDC1 ARRDC3 ARSA ARTN ASAH2 ASDURF ASIP ASL ASPH ASS1 ASXL3 ATG4C ATP11C ATP13A2 ATP1A1 ATP2A3 ATP2B4 ATP6V0D1 ATP6V0E2 ATP7B ATP8A1 ATP8A2 ATP9A ATRNL1 ATXN1 ATXN7 AUNIP AUTS2 B4GALNT1 B4GALNT4 BACC1 BACE1 BAIAP2 BAIAP2L1 BAIAP3 BARD1 BASP1 BATF3 BAZ2B BBS2 BBS7 BBX BCAR3 BCAS4 BCAT1 BCHE BCKDK BCL11B BCL2L2 BCL6 BCL7C BCL9 BCO2 BDH2 BEX3 BEX5 BFSP2 BGLAP BHLHE22 BHLHE40 BHLHE41 BICRAL BIK BIN2 BIRC3 BLNK BLOC1S1 BLVRA BMAL1 BMF BMP1 BMP5 BMP7 BNIP3 BNIP3L BOC BOLA3 BORCS7 BRI3BP BRME1 BSCL2 BSPRY BTBD9 BTG1 BTN3A3 BTNL9 C11orf96 C16orf86 C1GALT1C1 C1QBP C1R C1orf159 C1orf226 C2CD2 C2CD4C C3orf52 C4A C4B C4BPB C5 C6orf62 C8orf82 CA10 CA11 CA13 CA2 CABLES1 CACNA2D1 CADM1 CADPS2 CALCOCO1 CALCRL CALHM6 CALM1 CAMK1D CAMKV CAMSAP3 CAMTA2 CAPN1 CAPS2 CARD10 CARD11 CARD16 CARD6 CARMIL1 CASK CASP1 CASP10 CASTOR2 CAV1 CAV2 CBFA2T3 CBR1 CBR3 CBS CC2D1B CCDC110 CCDC121 CCDC150 CCDC28B CCDC30 CCDC51 CCDC69 CCDC78 CCDC88A CCDC92 CCDC93 CCL20 CCL3L1 CCL5 CCNDBP1 CCNI2 CCR1 CCR10 CCRL2 CCS CCSER1 CCSER2 CD109 CD151 CD163L1 CD276 CD28 CD38 CD3E CD44 CD48 CD7 CD74 CD82 CD83 CD96 CDAN1 CDC14B CDC42BPB CDC42EP1 CDC42EP3 CDC42EP4 CDC50A CDH1 CDH17 CDH2 CDH7 CDK18 CDK2AP1 CDKN1A CDKN1C CDYL CEBPA CEBPD CECR2 CEMIP2 CEND1 CENPQ CENPS CENPS-CORT CENPV CEP112 CEP135 CEP152 CEP162 CEP170B CERCAM CERS1 CES2 CFAP298 CFAP298-TCP10L CFB CFD CFH CGN CHDH CHKB CHMP4C CHMP6 CHRM3 CHRNA1 CHRNA6 CHRNE CHST11 CHST14 CHST15 CHSY3 CHTF18 CHURC1-FNTB CIBAR1 CIITA CKLF-CMTM1 CLEC14A CLEC2D CLEC7A CLIC1 CLINT1 CLMB CLMN CLU CLUH CLYBL CMBL CMTM4 CMTM7 CMTR1 CNN3 CNPY3 CNR1 CNTN5 CNTNAP1 CNTNAP4 CNTROB COBL COCH COL15A1 COL18A1 COL19A1 COL21A1 COL24A1 COL27A1 COL6A1 COL6A2 COL9A3 COMMD7 CORO1B COTL1 COX6C COX7B2 CPAMD8 CPEB4 CPNE7 CPOX CPQ CPS1 CPZ CRACR2B CRAT CREB5 CREBRF CREM CRIM1 CRIP2 CRLF1 CRLF2 CRTAP CRYBA2 CRYBB1 CSAD CSAG1 CSAG3 CSF2RB CSMD3 CSRP2 CST3 CT45A5 CTAG1A CTAG1B CTHRC1 CTNNA1 CTNNBIP1 CTNS CTSH CTSO CTSS CTXN1 CUL7 CUL9 CX3CR1 CXADR CXCL10 CXCL12 CXCL14 CXorf38 CXorf65 CYB561 CYB5D2 CYB5R2 CYBA CYBRD1 CYC1 CYFIP2 CYP26A1 CYP4V2 CYSLTR1 CYSTM1 CYTL1 DACH1 DAG1 DALRD3 DAP DAPP1 DBN1 DBNDD1 DBNL DCC DCK DCUN1D2 DDIT4 DDN DDX11 DDX54 DECR1 DENND2B DENND3 DENND4C DENND5A DEPDC5 DERL2 DFFA DFFB DGAT1 DGKA DGKG DHRS1 DHRS3 DHX33 DIP2C DIPK1B DISC1 DKK1 DLC1 DLX2 DMD DMPK DNAAF3 DNAI4 DNAJB14 DNAJC12 DNAJC25-GNG10 DNAJC30 DNAJC5B DNAL1 DNAL4 DNER DNM3 DNMT3B DOCK2 DOCK8 DOCK9 DOK2 DOK4 DOK5 DOK6 DPF3 DPH1 DPY19L1 DPY19L2 DPYSL2 DPYSL3 DPYSL5 DSE DSEL DTNA DTX3L DUSP1 DUSP10 DUSP4 DUSP5 DUSP6 DUSP7 DVL2 DYNC1I1 DYRK2 EDEM3 EDNRB EEF2KMT EFCAB13 EFNA1 EFNA5 EGLN1 EGR1 EHD3 EID2B EIF2AK4 EIF4A1 EIF4E3 EIF5A ELFN2 ELL3 ELOVL7 EMD EML1 EMP1 EMP2 ENC1 ENDOV ENGASE ENKD1 ENO2 ENO3 ENPP4 ENTPD1 ENTPD8 EPB41L1 EPB41L4A EPB41L5 EPCAM EPDR1 EPHA2 EPHA3 EPHA5 EPHB1 EPHB2 EPHX1 EPHX2 EPS8L2 ERBB4 ERC1 ERCC6 ERMAP ERN1 ERO1B ETHE1 ETS1 ETV4 ETV6 EVA1B EVL EXD2 EYA1 EYA3 EYA4 F12 F2R F2RL3 FAAH FAAP100 FABP5 FABP6 FADS1 FADS2 FADS3 FAIM FAM107B FAM124A FAM149A FAM149B1 FAM167A FAM171A1 FAM174A FAM174B FAM20C FAM216A FAM220A FAM228B FAM229B FAM234A FAM241B FAM47E-STBD1 FAM50A FAM53B FAM78B FAM86B1 FARP1 FASTK FAT4 FBF1 FBL FBLN7 FBXL6 FBXL7 FBXO2 FBXO6 FBXW5 FCGRT FCHO2 FCMR FECH FER FERMT1 FERMT2 FEZF1 FGD4 FGF13 FGF2 FGFR1 FGFR3 FGR FHL1 FHOD3 FKBP10 FKBP9 FLOT2 FLT3LG FMN1 FMOD FNBP1L FNDC10 FOS FOSB FOXD1 FOXN4 FOXO3 FOXO6 FOXP4 FPGT FRK FRMD3 FRMD4B FRMD6 FRMPD1 FRS3 FSCN1 FSD1 FSTL4 FTCD FTH1 FTL FUCA1 FUCA2 FUOM FXR2 FXYD1 FYN FYTTD1 FZD8 GAB1 GAB2 GABARAPL1 GABPB2 GABRA2 GAL GALNT12 GALNT14 GALNT7 GALNT9 GALNTL6 GAMT GAR1 GAS6 GATA3 GATA4 GBA1 GBE1 GBP1 GBP3 GCNT1 GCNT2 GCSAM GDPD5 GEM GEMIN4 GGACT GGT7 GHR GIMAP2 GINS4 GIPC3 GJA3 GJC1 GLCCI1 GLDC GLI3 GLIPR1 GLIS3 GLOD4 GLRB GLYCTK GMDS GNA12 GNAQ GNG4 GNG7 GPAA1 GPAT2 GPAT3 GPATCH3 GPC6 GPM6B GPR137B GPR15 GPR157 GPR160 GPR171 GPR37 GPR55 GPR65 GPRIN1 GPRIN3 GRAP GRB7 GRIA4 GRIK4 GRINA GRM2 GRSF1 GRTP1 GSDMD GSKIP GSTM3 GSTM4 GSTZ1 GTF2H4 GTF2IRD1 GTF2IRD2 GTPBP2 GUCD1 GUCY1A1 GULP1 GYG1 GYPC H1-0 H1-10 H2AJ H2AZ1 H2BC13 H3C1 H3C13 H3C8 H4C15 H4C4 H6PD HACD1 HAS3 HAUS4 HBEGF HCFC1R1 HDHD3 HDX HEATR5B HEBP1 HECW1 HECW2 HEG1 HELZ2 HERC2 HERC5 HES1 HEXIM2 HEY1 HFE HGF HGH1 HIC1 HID1 HIP1 HIP1R HIRIP3 HK1 HLA-A HLA-B HLA-C HLA-DMA HLA-DMB HLA-DOA HLA-DPA1 HLA-DPB1 HLA-DQA1 HLA-DQA2 HLA-DQB1 HLA-DQB2 HLA-DRA HLA-DRB1 HLA-DRB5 HLA-F HLTF HMCN1 HMGB3 HMGCL HMGCLL1 HOMER3 HOXA6 HOXB7 HOXB9 HPCAL1 HRAS HS3ST3A1 HSBP1L1 HSD11B2 HSD3B7 HSPA12A HSPA1A HSPA4L HSPB1 HTT HVCN1 ICAM3 ID1 ID2 IDH2 IDS IDUA IFI16 IFI35 IFIT5 IFITM1 IFT172 IFT27 IGF1 IGF2BP2 IGFBP3 IGFBP4 IGLL5 IGSF10 IKZF1 IKZF2 IKZF4 IL10 IL10RA IL12A IL13RA1 IL15 IL16 IL17RB IL1RAP IL21R IL32 IL6R IL6ST IMPACT INPP5D IQSEC3 IRAG2 IRF1 IRF2BP2 IRF2BPL IRF4 IRF7 IRF9 IRS2 ISG15 ITGA8 ITGAL ITGB7 ITM2A ITPK1 JAG1 JAKMIP1 JAKMIP2 JAM2 JAZF1 JMJD7 JRK JSRP1 JUN KATNB1 KCNJ2 KCNJ4 KCNK7 KCNK9 KCNMB2 KCNN3 KCNQ1 KCNS3 KCTD17 KCTD21 KDELR3 KDM6B KDM8 KDR KHDC1 KHDRBS3 KIAA0040 KIAA0513 KIAA0930 KIAA1217 KIAA1671 KIF1C KIF26A KIF3C KIFC2 KIFC3 KIN KITLG KLC4 KLF2 KLF6 KLF7 KLHDC3 KLHL13 KLHL21 KLHL8 KMO KRABD2 KRABD3 KRT18 KRT5 KRT81 KSR1 KY L3MBTL4 LACTB LACTB2 LAGE3 LAMC1 LAMP5 LAPTM5 LARGE1 LARGE2 LAT2 LATS2 LBH LBHD1 LCP1 LCP2 LDHA LDLRAD4 LEFTY2 LGALS3 LGMN LHFPL2 LHPP LHX2 LHX8 LIFR LILRB1 LILRB4 LIMA1 LIN28B LIN7B LIPG LIPH LIPT1 LITAF LLGL1 LMNA LMO3 LOC102724594 LONRF3 LPCAT2 LPCAT4 LPL LPP LRATD2 LRIG1 LRIG3 LRMDA LRP10 LRP12 LRP3 LRP5 LRRC1 LRRC26 LRRC49 LRRC69 LRRN1 LRTOMT LSP1 LSR LSS LTB4R LTBP1 LTF LURAP1L LYRM2 LZIC LZTS2 MACC1 MACROD1 MACROD2 MAD2L1 MAD2L1BP MAGEA1 MAGEA10 MAGEA12 MAGEA2 MAGEA2B MAGEA3 MAGEA6 MAGEB2 MAGEH1 MAGI1 MAGI2 MAK16 MAMDC2 MAML2 MAP1B MAP1LC3B2 MAP2 MAP3K5 MAP3K6 MAP3K8 MAP4K1 MAP4K4 MAP7 MAPK10 MAPK13 MARCKSL1 MARK1 MARVELD1 MAST4 MATCAP1 MATK MB21D2 MBD6 MBOAT2 MBP MCC MCF2L MCTP1 MCTP2 MCUB MDGA1 MDK MDP1 ME1 ME3 MECOM MED11 MED12L MEI1 MEIG1 MEIS1 MEOX2 MEPCE MEST METAP1 METRNL METTL25B METTL27 MFAP2 MFSD1 MFSD2A MFSD6 MGAT4A MGAT5B MGLL MGST2 MGST3 MIB1 MICAL2 MICALL2 MICB MICU3 MID2 MIEF2 MIIP MIMS2 MINDY1 MINK1 MKS1 MLC1 MLLT11 MLLT3 MME MMP11 MMP15 MMP16 MMUT MOCOS MORC4 MORN2 MPDU1 MPP1 MRAS MRM3 MROH1 MRPL1 MRPL23 MRTFB MSANTD3-TMEFF1 MSMO1 MSRA MSRB1 MSRB2 MST1 MT-ATP6 MT-ATP8 MT-CO2 MT-ND1 MT-ND3 MT-ND4 MT-ND5 MT1F MT1G MT2A MTA3 MTFP1 MTG1 MTHFR MTHFS MUC1 MVP MXD4 MYADML2 MYBBP1A MYBPC2 MYCN MYEOV MYH10 MYH8 MYO10 MYO1C MYO1E MYO1F MYO1G MYO5A MYO5C MYO6 MYOF MYOM2 MZB1 NAA10 NAA15 NAA38 NAA40 NACC2 NADK2 NAF1 NAGK NAGLU NAP1L2 NAPRT NAT1 NAV1 NBEA NBN NBPF1 NCALD NCAM2 NCAN NCMAP NCR3LG1 NDNF NDRG4 NECTIN1 NECTIN3 NEDD4L NEDD9 NEIL1 NEIL2 NEIL3 NEK1 NEK11 NELL2 NETO1 NF1 NFIL3 NFKBID NFKBIZ NFU1 NHSL1 NIBAN1 NID2 NIPSNAP1 NKD2 NLRC5 NLRP1 NLRP11 NLRP7 NME1-NME2 NMI NMRK1 NMU NOC2L NOCT NOG NOS1AP NOS3 NOTCH1 NOTUM NPB NPC2 NPDC1 NPHP3 NPIPB13 NPIPB4 NPIPB9 NPTXR NPW NQO1 NR2F2 NR4A1 NRBP1 NRBP2 NRCAM NRG2 NRG4 NRN1 NRP2 NRXN1 NRXN3 NT5M NTRK1 NUAK1 NUBPL NUCB2 NUDT16 NUDT19 NUMBL NXN NXPE3 NXT2 ODAD2 OLIG1 OPTN OSGIN1 OTUD6B OTULINL OVCA2 OXCT1 P2RY6 P2RY8 P3H2 P3H4 P4HA1 P4HA2 PACS1 PAG1 PAK1 PALLD PALM2AKAP2 PANX2 PAPLN PAPSS1 PAPSS2 PAQR3 PARM1 PARP10 PARP14 PARP8 PARP9 PATJ PATL2 PBLD PBX3 PCBD1 PCBP4 PCCB PCDH1 PCDH10 PCDH11X PCDH7 PCDH9 PCDHGA9 PCDHGB1 PCDHGB5 PCGF1 PCP4 PCYOX1 PCYT2 PDCD4 PDCD5 PDE4B PDE4D PDE4DIP PDGFC PDK3 PDLIM3 PDP1 PDS5B PECAM1 PEG10 PELP1 PEX10 PEX5L PFAS PFKFB4 PFN1 PGAM5 PGGHG PGM1 PGM3 PHACTR1 PHACTR2 PHLDA2 PHPT1 PIGM PIGQ PIGY PIH1D2 PIK3C2G PIK3CD PIM1 PIM2 PINK1 PINLYP PIP5KL1 PITHD1 PKD2 PKN1 PKP2 PLA2G12A PLA2G4B PLAAT2 PLAAT3 PLAAT4 PLAC1 PLAC8 PLAGL1 PLAUR PLCB1 PLCB3 PLCB4 PLCD3 PLD4 PLEC PLEKHA5 PLEKHB1 PLEKHG4 PLEKHG4B PLEKHN1 PLK2 PLK3 PLOD1 PLOD2 PLPP1 PLPP2 PLPPR2 PLS3 PLSCR3 PLXDC2 PLXNA3 PLXNA4 PLXNC1 PLXND1 PMEPA1 PNMA8A PODNL1 PODXL POF1B POGLUT2 POLE PON3 POR POU2AF3 POU3F2 PPCS PPIF PPM1F PPM1H PPP1R21 PPP1R26 PPP1R3B PRAG1 PRAME PRDM5 PRDX2 PREX1 PRICKLE1 PRICKLE2 PRKAG3 PRKCA PRKCB PRKCI PRKCZ PRODH PROSER3 PRR15 PRR5 PRR7 PRSS16 PRSS51 PRTFDC1 PRTN3 PRXL2B PSAT1 PSD3 PSD4 PSMB10 PSMB6 PSMB9 PSMD9 PTDSS1 PTDSS2 PTHLH PTK2 PTK2B PTP4A3 PTPN23 PTPN6 PTPRC PTPRCAP PTPRD PTPRF PTPRR PTRH1 PUF60 PUS1 PUSL1 PVALB PXN PYCR3 RAB11FIP2 RAB15 RAB30 RAB31 RAB32 RAB37 RAB38 RAB42 RAB43 RABEP1 RAC3 RADX RAI1 RAI14 RALB RALGAPA2 RAMP1 RANGRF RAP1GDS1 RAP2C RAPGEF2 RAPGEF4 RAPH1 RARG RASA3 RASA4 RASA4B RASD1 RASGEF1B RASGRP2 RASGRP3 RASSF2 RASSF4 RASSF8 RBIS RBM11 RBM47 RBMS3 RBP1 RCAN3 RCC1 RCN1 RCN3 RDH10 RDH5 REEP1 REEP2 REEP4 RELB RELL2 RELN REPS2 RERG RERGL RETSAT RFESD RFTN2 RFX2 RGPD1 RGS1 RGS12 RGS16 RGS2 RGS20 RGS3 RGS5 RGS9 RGS9BP RHBDD2 RHBDF2 RHEBL1 RHOBTB2 RHOD RHOQ RHPN1 RIBC2 RIDA RIMS2 RIMS3 RIN2 RIN3 RITA1 RLIG1 RMI2 RMND5B RNASEH2C RND3 RNF141 RNF152 RNF19A RNF215 RNPEP ROM1 ROR1 RORB RPL17-C18orf32 RPL22 RPL8 RPP25 RPP40 RPRM RPS6KA2 RRAS2 RRBP1 RRP15 RSPO2 RTL8C RTN4RL1 RTP4 RUBCNL RUFY4 RUNX1T1 RUNX2 RUNX3 RUSC1 RUSF1 RXRA S100A11 S100A6 S100A8 SACK1H SAMD11 SAMD13 SAMD9L SAPCD1 SAR1B SAT1 SAT2 SATB1 SAXO2 SCD SCHIP1 SCN5A SCN8A SCN9A SCNN1B SCNN1D SCO1 SCOC SCRIB SCRN1 SCUBE1 SCX SDC2 SDR42E1 SEC14L1 SECISBP2L SEL1L SELENOM SELENOW SEMA3A SEMA3C SEMA3E SEMA4B SEMA4D SEMA5A SENP3 SENP6 SERINC2 SERPINE2 SESN3 SFN SFRP2 SFXN2 SGK1 SGMS2 SGSH SH2D2A SH2D4A SH3BGRL2 SH3KBP1 SH3PXD2B SH3TC1 SHANK2 SHARPIN SHC2 SHH SHISA2 SHISA3 SHISA4 SHISAL1 SHKBP1 SHLD1 SHROOM1 SHROOM3 SHTN1 SIAE SIGLEC9 SIK1 SIPA1 SIPA1L1 SIPA1L2 SKAP1 SKIL SLA SLAMF7 SLC12A4 SLC12A7 SLC14A1 SLC15A4 SLC16A14 SLC1A3 SLC23A1 SLC25A1 SLC25A10 SLC25A11 SLC25A16 SLC25A20 SLC25A27 SLC25A32 SLC25A35 SLC25A45 SLC27A2 SLC27A3 SLC2A11 SLC2A12 SLC2A6 SLC2A8 SLC33A2 SLC35B2 SLC35F5 SLC36A4 SLC37A1 SLC39A13 SLC39A14 SLC41A2 SLC43A2 SLC44A1 SLC44A2 SLC46A1 SLC4A4 SLC50A1 SLC52A2 SLC66A3 SLC67A1 SLC6A15 SLC6A8 SLC75A1 SLC8B1 SLC9A7 SLCO3A1 SLCO4A1 SLCO5A1 SLIT1 SLITRK4 SLPI SLX1B SMARCA2 SMCO4 SMG9 SMIM1 SMIM11 SMIM14 SMIM20 SMIM22 SMIM3 SMKR1 SMOX SMPD1 SMPDL3A SNAI3 SNRPD2 SNTA1 SNTB1 SNTB2 SNURF SNX10 SNX14 SNX22 SNX33 SNX8 SOBP SOCS2 SOCS3 SORCS1 SORCS2 SORL1 SORT1 SOS1 SOWAHC SOX7 SP140 SP140L SPACA9 SPAG1 SPATA1 SPATA20 SPATA6 SPECC1 SPIB SPINK2 SPINT1 SPINT2 SPIRE1 SPNS1 SPOCK1 SPOCK3 SPON2 SPPL2A SPRR2A SPTAN1 SQOR SQSTM1 SRD5A1 SREBF1 SRGAP3 SRPRB SRR SSTR2 SSX1 ST14 ST3GAL6 ST8SIA2 ST8SIA4 STAC STAP2 STARD5 STAT1 STAT2 STAT4 STBD1 STEAP1 STEAP2 STK32B STK32C STMN3 STMND1 STOML1 STPG1 STX7 SULF1 SULF2 SULT1A3 SULT1A4 SUOX SUPT3H SURF1 SVIP SWAP70 SYCP2 SYK SYNDIG1 SYNJ2BP SYNM SYNPO SYT11 SYTL1 TACC2 TAF12 TAF6L TAFA2 TAGAP TANC1 TANC2 TAPBP TAPBPL TAX1BP3 TBC1D16 TBC1D25 TBC1D2B TBC1D3B TBCEL TBX15 TBX2 TBX3 TBXAS1 TCAF1 TCEA2 TCEAL3 TCIRG1 TCN2 TDO2 TDRD15 TEC TECPR2 TEN1 TENM3 TEP1 TERT TESC TESMIN TEX14 TFAP2A TFCP2 TFE3 TFEB TFEC TFR2 TGFA TGFB3 TGFBI TGFBR1 TGFBR2 TGFBR3 TGFBR3L TGIF1 THBS3 THEM6 THEMIS THEMIS2 THRA THTPA TIAM1 TIGD5 TIMM22 TIMP2 TIPARP TJP1 TK1 TKFC TKTL1 TLCD1 TLCD3A TLDC2 TLE1 TLE4 TLN2 TLR9 TM7SF2 TMCC1 TMCO4 TMEM106A TMEM120A TMEM121 TMEM132E TMEM134 TMEM135 TMEM140 TMEM141 TMEM14C TMEM160 TMEM171 TMEM175 TMEM184B TMEM192 TMEM200A TMEM201 TMEM229A TMEM234 TMEM25 TMEM45A TMEM51 TMEM63B TMEM72 TMOD1 TMPRSS3 TMSB15A TMT1A TMTC1 TNFAIP2 TNFAIP3 TNFRSF10D TNFRSF13B TNFRSF14 TNFRSF17 TNFRSF1A TNFRSF1B TNFRSF21 TNFSF10 TNFSF13 TNIK TNNT1 TNS3 TNXB TOGARAM1 TOLLIP TOM1L1 TOMM40L TONSL TOR2A TPM2 TPST1 TRAF5 TRANK1 TRIB1 TRIB2 TRIM16 TRIM3 TRIM35 TRIM45 TRIM51 TRIM66 TRIQK TRMT5 TRPA1 TRPM3 TRPM8 TRPT1 TSHZ2 TSLIG3C TSPAN13 TSPAN14 TSPY10 TSR1 TSR3 TST TTC23 TTC38 TTC39B TTC7A TTC8 TTK TTLL7 TTN TTYH2 TTYH3 TUBA1A TUBB2A TUBB2B TWIST1 TXNDC11 TXNDC15 TXNDC17 TXNIP TYMP UAP1 UBASH3B UBD UBE2L6 UBE2Q2 UBE2QL1 UBXN8 UCP2 UFSP2 UGT8 ULK4 UNC93B1 UQCC5 USP20 USP40 UST UTP14C UTP20 UTRN UTS2R VASH2 VAV1 VCL VCX VCX2 VCY1B VEGFA VEGFC VIL1 VMP1 VOPP1 VPS33B VPS35L VPS37B VPS37C VPS53 VSIR VSNL1 VWA1 WASF1 WDFY3 WDR13 WDR25 WFDC3 WIPF3 WLS WNT10A WNT11 WNT5A WNT6 WRAP53 WSB2 WT1 WWP1 WWTR1 XBP1 XK XPO7 XYLT1 YES1 YIF1B YIPF3 YPEL2 YPEL3 ZAP70 ZBED11 ZBED6 ZBTB10 ZBTB22 ZBTB32 ZBTB42 ZBTB43 ZBTB46 ZBTB49 ZC3H8 ZDHHC11 ZDHHC12 ZDHHC2 ZFAND3 ZFAND4 ZFP36 ZFP36L1 ZFP36L2 ZFYVE1 ZMIZ1 ZNF205 ZNF219 ZNF232 ZNF248 ZNF256 ZNF264 ZNF322 ZNF354B ZNF362 ZNF382 ZNF418 ZNF420 ZNF426 ZNF462 ZNF503 ZNF521 ZNF532 ZNF608 ZNF652 ZNF697 ZNF699 ZNF703 ZNF710 ZNF749 ZNF790 ZNF808 ZNF83 ZNF880 ZNF883 ZSWIM5 ZYX
Column: BLOOD_BLD-2025-030061-mmc3.xlsx-Supplemental_Table_2-Unnamed_1

Genes (1321): AAMP AASDHPPT ABAT ABCA3 ABCC5 ABCE1 ABHD3 ACAA2 ACAT2 ACBD5 ACD ACLY ACOT8 ACSL1 ACSS2 ACTL6A ACY3 ADA2 ADAM9 ADARB1 ADAT3 ADCK5 ADI1 ADPRH AEN AFG3L2 AFM AGMAT AHDC1 AK4 AKAP1 AKAP13 AKR1B1 ALDH3B1 ALKBH8 ALOX5 ANAPC7 ANGEL1 ANK3 ANKRD12 ANKRD13C ANKRD28 ANKRD30A ANKRD34A ANKRD44 ANO10 AP2B1 AP5B1 AP5S1 APBB1 APEX2 APLP2 APOB APOBEC3F APOE APP ARB2A ARFGAP1 ARFGEF2 ARHGAP20 ARHGAP35 ARHGAP6 ARHGEF12 ARHGEF2 ARHGEF6 ARID2 ARID3B ARL1 ARL2 ARL2BP ARL3 ARL6IP6 ARRDC3 ARV1 ASH2L ASPM ASXL2 ATF1 ATF2 ATF7IP ATG5 ATP2C1 ATP5MK ATP6AP1 ATP6V0A1 ATP6V0D1 ATP6V1G2 ATP8B2 ATPSCKMT ATR ATRN ATXN3 AURKA B3GNT2 BABAM1 BACH1 BAD BAIAP2 BASP1 BAZ1B BCAM BCOR BEND3 BICD2 BID BIRC2 BLTP2 BLVRA BMP2K BMS1 BNIP2 BOLA3 BRD8 BRD9 BST2 BTBD1 C1orf174 C1orf52 C2orf69 C3orf38 C5orf15 C7 C7orf25 C8orf33 CACUL1 CADPS2 CALCOCO1 CALCOCO2 CALML5 CAMK2G CAMKV CAMSAP1 CAPG CAPNS1 CAPRIN1 CARMIL1 CASC3 CASP3 CASP4 CASP6 CBFA2T2 CBX1 CBX5 CBX6 CC2D1B CCDC102A CCDC22 CCDC43 CCDC61 CCDC71L CCDC77 CCDC85C CCDC9 CCL23 CCND2 CCP110 CCPG1 CCR1 CCT4 CD109 CD151 CD28 CD37 CD46 CD53 CD63 CD70 CD96 CDC25B CDC34 CDH17 CDH2 CDIP1 CDIPT CDK11A CDK13 CDK18 CDK5RAP1 CDKN1C CDKN2C CDON CDR2 CENATAC CENPH CENPL CENPP CENPT CEP128 CEP152 CEP41 CEP55 CEP78 CEP85 CERS4 CFAP410 CFDP1 CHCHD1 CHCHD10 CHCHD4 CHD1 CHD2 CHMP2B CHMP3 CHMP7 CHSY1 CIAO3 CIB1 CKB CLDN3 CLDND1 CLEC16A CLGN CLK1 CLN3 CLN6 CMC4 CMIP CNNM3 CNOT1 CNOT12 CNOT4 COG3 COG6 COIL COL19A1 COMMD4 COMMD5 COPS7B COPZ2 COX7A2L CPD CPEB4 CPSF2 CRACD CRBN CRIPT CRLF2 CRTC1 CRTC2 CRTC3 CRYBG1 CSRP1 CSRP2 CSTF1 CSTF2T CTNNB1 CTPS2 CTSA CUEDC2 CXCR4 CYB5R1 CYBA CYFIP2 CYP51A1 CYRIA DAAM1 DAG1 DAPK1 DAPP1 DBNL DCAF13 DCAF5 DCAF6 DCAKD DCP2 DCPS DCTD DDA1 DDAH1 DDHD1 DDX11 DDX47 DDX50 DDX54 DENND1C DERL3 DHCR24 DHFR DHRSX DHX32 DHX34 DHX35 DHX8 DIP2B DIP2C DIS3 DMAP1 DNA2 DNAJB4 DNAJC2 DNMT3B DNPH1 DOCK11 DOCK4 DOCK5 DOK2 DONSON DPP3 DRAP1 DSCC1 DUS1L DUSP12 DUSP3 DVL1 E2F8 E4F1 EAF1 EDEM1 EDEM3 EDNRB EDRF1 EEF1AKMT4 EFR3A EFTUD2 EIF1AX EIF1B EIF2AK4 EIF2B2 EIF3I EIF5A2 ELAC1 ELAC2 ELAPOR1 ELAVL2 ELK1 ELMO2 ELOVL5 ELP2 ELP5 EMB EMC10 ENDOG ENO1 ENOPH1 ENPP4 EPHA3 ERG28 ESS2 EVI2A EVI2B EXOC8 EXOSC2 F8A1 FAAH2 FADS2 FAH FAHD2A FAM107B FAM117A FAM120B FAM171A1 FAM174B FAM177A1 FAM204A FAM32A FAS FASN FASTKD2 FASTKD3 FBP1 FBRS FBXO11 FBXO22 FBXO45 FDFT1 FGFR3 FHIP1B FKBP9 FLCN FLNB FLVCR1 FLYWCH1 FOXK1 FOXO1 FRMD6 FSD1L FTH1 FYRD1 FZD6 GAMT GAS2 GATA4 GATC GCAT GCDH GDAP2 GDPGP1 GEMIN2 GEMIN7 GEMIN8 GET4 GGT1 GGT7 GINM1 GINS1 GINS2 GJA1 GK GK5 GLT8D1 GLUL GMPPB GNA13 GNAI1 GNB1 GNB4 GNL3 GNPNAT1 GNPTAB GOLGA4 GOLIM4 GOPC GPAT3 GPAT4 GPATCH4 GPC6 GPHN GPN1 GPR155 GPX4 GRN GSDMD GSPT2 GSTM1 GSTM2 GSTO1 H3-7 H3C15 HABP4 HADH HAT1 HAUS1 HAUS4 HDAC10 HDAC4 HDGF HEBP2 HECTD4 HECW2 HERC2 HERC5 HERPUD1 HFE HGH1 HIBADH HIKESHI HINT2 HLA-DQA2 HLA-DRB3 HLA-E HMCES HMGB1 HMGCR HMGCS1 HMGN4 HMGXB4 HNF1B HNRNPAB HNRNPC HNRNPH2 HOMER3 HOMEZ HRAS HSBP1 HSDL2 HSH2D HSP90AB1 HSPBAP1 HVCN1 IBTK ICAM2 ICE2 ID1 ID3 IDH3G IDI1 IDNK IFI27L2 IFITM1 IFNAR2 IFNGR1 IFT54 IGF1R IGF2BP2 IGF2R IGFBP7 IGSF8 IKBKE IL21R IL27RA IL2RG IL32 IL6ST IMP4 IMPDH2 INO80E INPP5D INSR INTS11 INTS12 INTS13 INTS6 IPO11 IPO13 IRAG2 IREB2 IRF2BP1 IRF3 ISG20L2 ITFG1 ITIH1 ITM2A ITM2B ITM2C IVNS1ABP JAZF1 JMJD1C JSRP1 JUNB JUND KANK2 KATNA1 KBTBD3 KCTD10 KCTD18 KDELR2 KDM3A KHDC4 KIAA0319L KIAA0930 KIAA1143 KIDINS220 KIF14 KIF4A KLC4 KLF2 KLHDC3 KLHDC4 KLHL11 KLHL18 KLHL7 KMT2D L2HGDH LAMTOR2 LAPTM4A LAPTM5 LARS1 LCP2 LDLR LDOC1 LGALS8 LGMN LIG1 LIMD2 LIMK2 LLPH LMO4 LMTK2 LPGAT1 LPXN LRBA LRFN1 LRP10 LRPPRC LRRC14B LRRC40 LRRC57 LRRN1 LSM3 LSR LSS LTBP1 LTV1 LY9 LYN LZIC MACC1 MACO1 MAF MAF1 MAGEA10 MAGEA3 MAGEH1 MAGI1 MAN1A1 MAN2A2 MANBA MANEA MAP1S MAP2K6 MAP4K2 MAP7D3 MAPK13 MAPK14 MAPK8 MAPK9 MARK3 MBD3 MBIP MBLAC2 MBNL3 MCAT MCC MCCC1 MCM4 MDN1 MEAF6 MED14 MED18 MED22 MED24 MED25 MED26 MED31 MEF2C METTL17 METTL21A MFAP3 MFGE8 MFN2 MGA MGAT3 MGRN1 MGST3 MIB1 MICU2 MID1 MID1IP1 MINPP1 MIS18BP1 MKRN1 MLKL MMAA MME MNX1 MOB3A MOSPD2 MPHOSPH6 MPI MPST MPV17L2 MRM3 MROH1 MRPL13 MRPL15 MRPL21 MRPL34 MRPL48 MRPL52 MRPS18A MRPS2 MRPS23 MRPS27 MRPS28 MRPS30 MRPS31 MRPS34 MRPS9 MSANTD2 MSL1 MSMO1 MSRB2 MT-ATP6 MT-ATP8 MT-ND2 MT1X MTCH1 MTCL2 MTERF4 MTFR1 MTG1 MTHFD2 MTHFS MTIF3 MTM1 MTMR1 MTMR12 MTMR3 MTMR6 MTMR9 MVD MYCBP MYCBP2 MYD88 MYH11 MYO19 MYO1E MYO9A N4BP2 NAA11 NAA60 NACAD NACC2 NAGA NAP1L4 NARS2 NAT14 NBN NBR1 NCDN NCKAP1 NCOA3 NCOA4 NCOR1 NDFIP1 NDFIP2 NDUFA2 NDUFAF6 NDUFB2 NDUFS1 NDUFV1 NEB NECTIN1 NEDD4L NELFB NET1 NFIC NFIX NFX1 NIPBL NKD2 NLRX1 NMI NMRK1 NOCT NOL3 NOL7 NOP10 NOTCH2 NPC1 NPDC1 NPM3 NR1H2 NR2F2 NRSN2 NSA2 NSD2 NSDHL NSMCE3 NT5DC2 NUB1 NUCB1 NUCKS1 NUMB NXN OAS2 OCRL ODC1 OPTN OS9 OSBPL1A OSCP1 OTUD1 OTUD5 OTUD7B P2RX7 P3H1 PAAF1 PABIR1 PACC1 PACSIN3 PAGE5 PAK4 PAN3 PAPOLA PAQR4 PARP4 PARS2 PAXIP1 PBK PC PCBD2 PCBP3 PCBP4 PCDH1 PCNP PCSK1N PCYT2 PDCD11 PDE7A PDHA1 PDIK1L PDK2 PDK3 PDP1 PDP2 PDPK1 PDSS1 PDSS2 PDZD11 PELO PEX19 PEX6 PFKFB4 PFN1 PGK2 PGPEP1 PGRMC2 PHF14 PHF20L1 PHKA2 PHLDA2 PHPT1 PI4K2A PI4K2B PIGBOS1 PIK3IP1 PIK3R4 PITHD1 PITPNM1 PKD2 PLCB4 PLCD1 PLCG1 PLCL1 PLD2 PLD4 PLEKHB2 PLEKHF1 PLEKHG4B PLK1 PLS1 PLSCR1 PLXNB2 PNPLA8 POC5 POFUT4 POGK POLD2 POLG POLR2C POLR2G POLR3B POLR3C POLR3D POLR3GL POLR3K POP7 POU2AF1 PPA2 PPAT PPCDC PPIA PPIH PPIP5K2 PPP1R13L PPP1R8 PPP2CA PPP2R2A PPP2R5D PPP3CC PPP3R1 PPP4R3A PPP6R1 PRAME PRDX5 PREP PRIM1 PRKAA1 PRKACB PRKAR2B PRKD3 PRMT2IP PRMT3 PRMT7 PRNP PRPF18 PRPF31 PRPS2 PRR14L PRR27 PRSS21 PRXL2A PSAP PSMB5 PSMC6 PSMG1 PSMG3 PTAR1 PTBP2 PTCD1 PTK2B PTOV1 PTPN2 PTPN7 PTPRK PUDP PYCR3 PYGB QPCT QPRT QSOX2 RAB1A RAB29 RAB2B RAB33A RAB3D RAB3IP RABAC1 RABGAP1L RAD50 RAD9A RADX RAE1 RAI1 RALBP1 RALGPS2 RAPH1 RASA3 RASAL1 RBBP4 RBBP6 RBBP7 RBBP8 RBCK1 RBL1 RBM15 RBM42 RBM47 RBMS1 RCSD1 RDH11 RDH14 REL RELL1 RENBP RETSAT REXO4 RFC2 RFLNB RGS1 RGS14 RHBDD2 RHOT1 RIC8A RIDA RINT1 RIOX2 RIPK2 RIT1 RLF RNF115 RNF149 RNF168 RNF20 RNF31 RP9 RPA3 RPAP2 RPL11 RPL35 RPLP2 RPS15 RPS5 RPUSD1 RRAGC RRAS2 RRM1 RRN3 RSBN1 RTEL1 RUNX2 RWDD1 S100A10 S100A11 SAAL1 SAP130 SATB2 SCAMP1 SCARB1 SCD SCLT1 SCNM1 SCO1 SCP2 SDCBP SDE2 SDR39U1 SEC14L1 SEC24B SECISBP2 SELENOH SEMA4A SEMA4B SEPHS2 SEPTIN8 SERBP1 SERINC1 SERINC3 SERPINB6 SERPINB9 SETD1A SETD6 SETDB1 SF3A2 SFN SFXN4 SGCE SGO1 SH3BGRL SH3BP1 SIDT2 SIPA1L1 SIRT1 SIRT2 SIRT5 SIRT7 SIVA1 SKA2 SKIC8 SLBP SLC17A5 SLC1A3 SLC25A25 SLC2A6 SLC35C1 SLC35F2 SLC38A2 SLC38A5 SLC39A1 SLC39A14 SLC39A8 SLC47A1 SLC4A2 SLC61A1 SLC6A15 SLC6A17 SLC6A9 SLC71A2 SLC7A1 SLCO4A1 SLCO4C1 SLFN14 SLIRP SLITRK4 SMAD3 SMG1 SMG9 SMIM20 SMPD1 SMTN SMYD3 SNIP1 SNRNP27 SNX11 SNX14 SNX27 SNX4 SNX8 SOAT1 SOWAHC SPAG5 SPG21 SPG7 SPINT2 SPPL2A SPPL2B SPTLC2 SQLE SQSTM1 SRCAP SREBF2 SRFBP1 SRPK1 SRSF3 SSBP2 SSNA1 SSR3 SSU72 SSX2IP ST3GAL5 ST3GAL6 STAMBP STK17A STK24 STK33 STK38L STOM STS STX6 STXBP1 STXBP3 SUCLA2 SUCLG1 SUDS3 SUFU SUMO2 SUMO3 SUN1 SUPT7L SUPV3L1 SWAP70 SYAP1 SYTL1 SZT2 TAB1 TAB3 TAF1 TAF10 TAF2 TAF4B TAF6 TAGLN2 TANC1 TAOK3 TAPBPL TARBP1 TARS2 TAX1BP1 TBC1D10B TBC1D23 TBC1D25 TBC1D31 TBC1D5 TBP TCAF1 TCL1A TCN2 TCP11L1 TDG TDRD7 TENM3 TENT2 TEPSIN TESC TFAP4 TFG TGFBR3 THEM6 THEMIS2 THOC7 THTPA TIFA TIMCC TIMM17A TIMM21 TIMM23 TIMM8B TJP1 TJP2 TKFC TKT TLE1 TLE3 TLK1 TLK2 TMBIM6 TMED4 TMEM106B TMEM106C TMEM120B TMEM126A TMEM131 TMEM135 TMEM164 TMEM179B TMEM223 TMEM248 TMEM35B TMEM41A TMEM59 TMEM67 TMEM69 TMEM70 TMEM87A TMEM87B TMEM9 TMEM97 TMLHE TMOD2 TMSB4X TMTC3 TMX4 TNFAIP3 TNFRSF10A TNFRSF10B TNFRSF13B TNFRSF17 TNFRSF1B TNIP1 TNRC18 TOB1 TOM1 TOM1L1 TOMM34 TOR1AIP2 TOR3A TOX4 TP53 TP53BP2 TPP1 TPRG1L TPRN TPST1 TRABD TRAF3 TRAFD1 TRAPPC3 TRAPPC6B TRAPPC8 TRIM11 TRIM16 TRIM24 TRIM36 TRIM37 TRIM38 TRIM41 TRIM47 TRIM72 TRMT2A TRMT6 TRMT61B TRPV2 TRUB2 TSC22D4 TSPAN14 TSPAN3 TTF2 TTLL12 TUBB2A TUBB4A TUFT1 TWSG1 TXNDC16 TXNDC9 TXNRD1 TYMP UACA UAP1L1 UBA3 UBE2A UBE2G2 UBE4A UBN2 UBQLN4 UBXN1 UGGT2 UIMC1 UPF3A UPRT UQCC2 USP28 USP3 USP37 USP9X UTP6 VAMP2 VANGL1 VAV2 VAV3 VDR VPS13D VPS25 VPS45 VPS53 VPS8 WASHC4 WDHD1 WDR13 WDR20 WDR26 WDR55 WDR81 WDR82 WIPI2 WNK2 WRN WWC3 WWOX WWP1 XIAP XPO4 XPO5 XRCC5 XYLB YAE1 YAF2 YEATS2 YES1 YIF1B YIPF3 YIPF6 YJU2B YWHAG YY1AP1 ZBED4 ZBP1 ZBTB21 ZC3H13 ZC3H3 ZC3H4 ZC3H8 ZCCHC3 ZDHHC12 ZDHHC20 ZDHHC5 ZFAND5 ZFYVE16 ZMIZ1 ZMIZ2 ZMYM4 ZNF184 ZNF24 ZNF318 ZNF511 ZNF512 ZNF574 ZNF579 ZNF592 ZNF629 ZNF652 ZNF691 ZNF706 ZNF740 ZNF777 ZNF800 ZNG1B ZNHIT6 ZNRF1 ZSWIM8 ZZZ3
Column: BLOOD_BLD-2025-030061-mmc6.xlsx-Supplemental_Table_5-Unnamed_1

Genes (249): A4GALT ABCA1 ABCA5 ABCG1 ABCG2 ACAT2 ACLY ACSS2 ADARB1 ADCY1 ADM ALDOC AMIGO3 AMPD1 APBA1 APOC1 APOL2 APOL3 ARHGAP17 ASB16 BFSP2 BHLHE40 BLCAP BRI3 BRICD5 C4A CACNB1 CADM1 CARD16 CASP8 CCL3 CCL3L1 CCL4 CCNG2 CCSER2 CD58 CD70 CDKN1A CDKN1C CDON CHIT1 CHURC1-FNTB CLCN6 CLHC1 COL9A3 CRLF2 CTAG1B CTSB CX3CR1 CXCL10 CYFIP2 CYP26A1 CYP51A1 DAPK1 DDIT3 DDIT4 DHCR24 DHCR7 DNAI4 DOCK4 DPYSL4 DTX4 DUSP10 DUSP4 EBP ELOVL6 ENPP2 ERG28 ERN1 FADS1 FADS2 FAM117A FAM220A FASN FBXO32 FDFT1 FDPS FLCN FN1 FNIP1 FNIP2 FYN GAB2 GHDC GOLGA7B H2AC18 HCN3 HERPUD1 HES1 HES6 HID1 HIVEP3 HMGCR HMGCS1 HMOX1 HOMER3 HSD17B12 HSD17B7 HSDL1 HVCN1 ICAM1 IDI1 IFI30 IL10RA IL21R IMMP2L INSIG1 JSRP1 KCNH4 KCNK1 KLF2 KLF6 LARGE1 LDLR LGMN LIPG LPIN1 LRRC14B LSAMP LSS LTBP1 LY9 MACC1 MAFF MAP2 MAP4K3 MARCKS MFSD11 MIDEAS MME MMP17 MROH1 MSMO1 MTHFR MVD MVK MYCN MYLIP MYO1D MYO1E MYOM2 NDUFC2-KCTD14 NECTIN1 NEK6 NEU1 NKAIN2 NPC2 NPIPB3 NSDHL NUDT14 OPTN PCDH11X PCYT2 PDLIM3 PDP2 PFKFB4 PHACTR1 PHYHD1 PIK3IP1 PIM1 PLXNA3 PPARD PPARGC1A PPM1L PPP1R15A PPP1R3E PRAF2 PRUNE2 PRXL2A PTPRR PXDN QPRT RAB33A RASGRP3 REL RENBP RERG RGS1 RHOBTB2 RND3 RPL17-C18orf32 RRAGC RTN4RL2 RUNX2 SAMD9L SC5D SCART1 SCD SCPEP1 SCX SELENOW SERINC2 SFI1 SFN SGK1 SH2D2A SH2D3C SHISAL1 SLA SLC16A3 SLC26A11 SLC2A6 SLCO4C1 SMIM11 SPON2 SPRR1A SPSB1 SPTLC2 SQLE SQSTM1 ST3GAL5 STARD4 STAT2 STS SULF2 SULT1A4 SYCE1L TAGAP TBC1D17 TBX3 TCL1A TEC THEMIS2 TLDC2 TM7SF2 TMEM135 TMEM140 TMEM255A TMEM52 TMEM9 TMEM97 TNFRSF14 TNFSF9 TNXB TP53INP1 TRIM72 TRPM8 TTN TUBA1A UAP1L1 UBD USP28 VSTM4 WBP2 WFDC10B WFDC3 WIPI1 YPEL3 ZP1
Column: BLOOD_BLD-2025-030061-mmc7.xlsx-Supplemental_Table_6-Unnamed_1

Paper: PMC12883861
